Paper: PMC11199184
Gene lists read by software from the paper's tables and supplementary files (Rummagene). Names were converted to human gene symbols, whatever the organism studied; row order is not kept.

Column: HSR2-7-e2167.nxml-Table_1-Upregulated
Genes (20): SRPK1, CKAP4, ANKRD22, PROC, SPINT2, LOXL2, IQGAP3, PAFAH1B3, PLOD2, LAD1, SOX4, CRABP2, IER5L, ABCB6, H2BC12L, PTGFRN, SAPCD2, RASAL1, LYPD1, EPHB2

Column: HSR2-7-e2167.nxml-Table_1-Downregulated
Genes (17): RTKN2, MAPRE2, GPM6A, UTRN, MS4A7, TGFBR3, RGCC, CPB2, LRRC36, SPTBN1, COL4A3, S1PR1, ABCB1, ANGPTL1, SOX7, PZP, PRKCH

Column: HSR2-7-e2167.nxml-Table_3-Hub_gene
Genes (20): COL4A3, COL1A2, F12, PLAU, MMP9, SPTBN1, FYN, VCAN, PTPN13, COL4A4, PIK3R1, A2M, FCER1A, S1PR1, CPB2, EPHB2, IL7R, CD1C, PLOD2, S100A9
